Paper: PMC12391455
Source: Rummagene, which extracts columns of genes from supplementary tables. Genes are given as human symbols even where the study used another organism, and not in the table's order.

Column: 41467_2025_63309_MOESM4_ESM.xlsx-Source_of_Fig_2b-Hugo_Symbol
Genes (26): ARID1A, ARID1B, ATR, BAX, CBL, CHD2, CREBBP, CUX1, ERCC3, EZR, FAT1, FAT4, FEV, FGFR4, HIP1, KMT2D, MECOM, PALB2, POLD1, PTPRB, PTPRC, PTPRT, RARA, SMAD2, STAT6, TP53

Column: 41467_2025_63309_MOESM4_ESM.xlsx-Source_of_Fig_2d-gene_name
Genes (62): ACTA2, B2M, BRCA2, BUB1, BUB1B, CCNB2, CCNE1, CD274, CD8A, CDC25C, CDH1, CDH5, CDK2, CLDN3, CLDN4, CLDN7, COL4A1, CTLA4, CXCL10, CXCL9, ERCC2, ERCC4, FANCA, FANCB, FANCD2, FGFR3, GZMA, GZMB, H2AC11, H2AC13, H2BC13, H2BC5, H2BC7, HAVCR2, LAG3, MCM2, MCM4, MCM6, MKI67, PALB2, PDCD1, PDCD1LG2, POLE, PRF1, RAD51C, SH3PXD2A, SOX17, SOX18, TAGLN, TAP1, TAP2, TBX21, TEK, TGFB1, TGFBR2, TIGIT, TP63, TWIST1, VIM, WNT7B, ZEB1, ZEB2

Column: 41467_2025_63309_MOESM4_ESM.xlsx-Source_of_Fig_4a-gene
Genes (509): ABCA1, ABCA4, ABCF2, ABI3, ACCSL, ACLY, ADAM10, ADAMTS2, ADCY10, ADGRB2, ADGRF1, ADM, AFDN, AKAP8L, ALDH6A1, ALG9, ALOX12B, ANHX, ANK3, ANKRD42, ANO3, AP1B1, AP5S1, APAF1, APLF, APP, ARHGAP28, ARHGEF4, ARHGEF7, ARID1B, ARPP21, ASAH1, ASB4, ASS1, ASTN2, ATF3, ATG16L2, ATP10B, ATP2B2, ATP2C1, B3GLCT, B4GALNT3, BAGE, BAZ1B, BBS1, BLTP2, BLTP3A, BMPER, BMPR2, BRAF, BRICD5, BTNL3, C19orf25, C19orf84, C2orf68, CACNA1I, CACNA1S, CADPS, CADPS2, CALCOCO1, CAMK1D, CASK, CBL, CBY2, CC2D2A, CCDC146, CCDC188, CCDC27, CCDC33, CCDC57, CCNI, CCNK, CCSER1, CD276, CD8B2, CDH7, CDRT15, CEACAM8, CENPV, CEP131, CEP290, CFAP251, CHADL, CHD7, CHD8, CHMP5, CHPF, CHRND, CIMAP2, CIMIP6, CLEC2B, CLNK, CLPSL1, CMC2, CNBD1, CNOT1, CNOT10, CNST, COL6A6, COMMD7, COP1, COPE, COPS4, COX7A1, CREBBP, CREM, CSF1, CSNK1D, CSNK1G2, CTC1, CTSV, CUX2, CYLD, CYP2C8, CYP4A11, DACH1, DARS1, DBF4, DCLK2, DCTD, DCUN1D4, DEDD2, DEF8, DEFB128, DENND2B, DENND3, DENND5B, DEPTOR, DGKB, DGKG, DGKI, DHX40, DIS3L2, DKK4, DLD, DLGAP3, DMRTC2, DNAH12, DNAH3, DNASE1L2, DNPEP, DOCK6, DRC3, DRC5, DSP, DTWD2, DUSP15, DUT, DYNC2H1, EAF1, ECPAS, EIF4E1B, ELFN2, EML6, ENTPD2, EP400, EPB42, EPHA10, EPHA5, EPPK1, ERAP2, ERBB4, ERCC3, ERN1, ETFA, EXOC7, FAT1, FBLN2, FBN2, FBN3, FCGBP, FDXR, FERD3L, FGD5, FGF8, FGFR4, FIP1L1, FLNA, FLT3LG, FRMD1, FRY, GABRG3, GALE, GART, GAS2, GBGT1, GCG, GCK, GHITM, GIGYF1, GP2, GPAT3, GPN3, GPR50, GREB1, GRIN2B, GRM7, GUCY1A1, GUF1, GYPA, GYS2, GZMB, H3C2, HACE1, HAUS1, HIP1, HNRNPA1, HSD11B2, HTR3A, HYCC2, IGLL5, INSRR, INTS1, IRAG2, ITGA10, ITIH6, ITSN1, KCNB2, KCNMB2, KCNN2, KCTD18, KDM5B, KHDRBS1, KIAA1217, KIF18A, KIF4A, KMT2D, KRT28, KRT5, KTN1, LAMA4, LARP1B, LCE2A, LHFPL3, LRTM3, LTBR, MAMLD1, MAN1C1, MAP3K21, MAP3K5, MAP4K3, MAP4K4, MAPK8IP2, MARK2, MAZ, MED1, MED12, MEGF10, MEI1, METTL3, METTL8, MGP, MICAL2, MIGA1, MLLT3, MLPH, MMD2, MMEL1, MORF4L1, MOV10L1, MPHOSPH8, MPL, MRPS24, MSN, MTA1, MTCL3, MUC19, MUC5B, MVK, MYCBPAP, MYH13, MYH6, MYH7B, MYL1, MYO18B, MYO5C, MYO9B, MZB1, NALCN, NCALD, NCKAP1L, NCOA5, NCSTN, NDRG4, NFAT5, NGFR, NIT1, NKX2-8, NLRP4, NSD1, NTN1, NTSR2, NUP153, OCM2, OLFM2, OR1A2, OR5W2, OSBPL3, OTOGL, OTULIN, OXCT1, P4HB, PALB2, PARP4, PATL2, PCED1A, PCMT1, PCNX3, PCSK6, PDE10A, PDE8A, PDIA6, PER2, PFAS, PFKFB2, PFKL, PIAS2, PIK3R5, PKN2, PLB1, PLD4, PLD5, PLEKHA1, PLEKHA4, PLEKHG6, PMFBP1, POLD1, PPID, PPL, PPM1H, PRCP, PRELID3A, PRKCD, PRKDC, PROK2, PROM1, PRPF19, PRPF38B, PRR12, PRRG4, PRSS35, PRSS37, PRXL2A, PSMB6, PSTPIP2, PTGR2, PTPN1, PTPN23, PTPRB, PTPRC, PTPRO, PTPRT, PYGB, R3HDM1, RAB1A, RAB36, RAB5A, RALGAPA2, RALGAPB, RASGEF1C, RASGRP3, RBM22, RBM42, RBMS1, RCN2, RCOR2, REEP1, RESP18, RGS22, RNF144A, RNF17, RNF212, RNF25, RNPC3, ROBO1, RPAP2, RPL3, RPN1, RPRML, RPS6KA5, RRP12, RSPH9, RTN4IP1, RXFP1, RXRA, SANBR, SARS2, SAXO5, SBF1, SCAF1, SCEL, SCGB1C1, SCMH1, SCNN1D, SEMA3E, SERPINE3, SETD1A, SETDB1, SGCE, SGPP2, SH3BGRL2, SH3BP1, SH3GL1, SHH, SI, SKA3, SKOR2, SLC11A2, SLC15A4, SLC25A22, SLC34A3, SLC35B3, SLC38A12, SLCO1C1, SLIT2, SLITRK6, SMAD2, SNTG1, SNX11, SORBS1, SORBS2, SOWAHA, SOX30, SPATA20, SPDYE2, SPIB, SPOPL, SPRED3, SREBF1, SRPRA, SSBP4, STAG2, STAT1, STAT3, STT3B, STUM, STX10, STX5, SUPT5H, SYNE1, SYNE2, SYTL2, TAF12, TASP1, TATDN1, TBX18, TBX19, TCP1, TEX13C, THSD4, THUMPD1, THUMPD2, TICRR, TIMM8A, TLK1, TLN2, TMBIM6, TMEM130, TMEM47, TMEM50A, TMEM62, TMOD1, TNFRSF1B, TNPO1, TNRC18, TNRC6B, TOP2A, TOR1AIP2, TP53, TPSD1, TRAF4, TRAPPC14, TRIM72, TRPM4, TSPAN15, TTC19, TTN, TTYH3, TXNRD1, TYRO3, U2AF2, UBE2O, UBQLNL, UGP2, UGT1A1, UNC5D, UPK2, UQCC1, URB1, USP7, UTP11, UTY, VIRMA, VPS18, WBP11, WDR33, WDR47, WDR70, WDR87, XPOT, YWHAQ, ZFHX4, ZMYM4, ZNF106, ZNF112, ZNF300, ZNF316, ZNF746, ZNF888
